Paper: PMC8117351
Gene lists read by software from the paper's tables and supplementary files (Rummagene). Names were converted to human gene symbols, whatever the organism studied; row order is not kept.

Column: Table4.XLSX-Table4-Unnamed_5
Caption: Click here for additional data file
Genes (220): NUMA1 HLA-DPB1 INPP4A PDGFB ASIC4 LARP1 BPIFB4 PHACTR1 DKK3 KCNMA1 CEP104 HYAL2 FOXN3 PRKAR2B FBN2 NFATC1 GFI1 NSD1 TNXB HUS1 ANGPT4 HS3ST6 CACNA1C EVA1A IL12A APBA2 C17orf100 TSNARE1 MYO18A PRDX1 OSCAR FAM76A DOK7 CLYBL NDRG2 GGPS1 SMTNL1 AOPEP MSX1 MPP2 PFN2 CTIF WFDC12 FMOD HLA-DRA TRIM50 DLC1 SNAI1 MSLN KRT13 BASP1 F13A1 TRAPPC9 SDK1 MYADM TAFA1 WNT7A ZHX2 LIMCH1 ARHGDIA ATXN7L1 WWOX NXN TEF ERC1 CDH23 RALGDS EPHX1 CDIP1 SNN TIAM2 WWC2 TBX15 SPATA13 PROZ AFF1 SLC6A13 SFSWAP AQP12A FBLIM1 FAM111A RBMS3 DACT1 HECW1 JAK3 SLC52A3 CREB3L4 PDGFRL ABCC4 WNT6 ATP5F1A THADA EDC3 MICOS10 FAM180A THYN1 AP2B1 SCARB2 CACNG6 CLIC1 GALNT18 POU6F2 GCNT3 STRA6 KIAA1191 EGR2 BABAM2 PARD6A CACNG7 NDRG1 GPR150 CNTNAP4 TULP1 CPE KANSL1 HAGH NPAS3 KLK1 MTF2 DTNB ASAP2 MX1 ME3 DIP2C LDB1 TRIT1 NCOR2 ANO1 GYPC TMEM37 NCAM1 TMEM184A LRRC8B C1QC ZSCAN25 HMOX2 RAP1GAP CX3CR1 ALK FGF12 BCAS3 GARIN2 ABCA13 TGM6 TTC9 CCNE2 PARP16 BNIP3 BEST4 APBB1IP PIEZO1 KCNQ1 HHAT KCNK6 TNS2 MCC CR1L HLA-DMB GATA3 TAPT1 VPS35L TET2 LSMEM1 CIART ADAM8 NGF SKI LAPTM4B EXPH5 AGA ASIC2 LYPD1 CCDC167 MAGI1 CACNA2D4 PRKG1 NTN1 ABHD8 TMEM64 PDXK TECTA TNFRSF10B RASL11B DELE1 COL4A1 NWD1 ABAT PUF60 NECAB3 GPER1 STXBP2 SMARCD2 SLC2A4 RTN4IP1 PCDHGA4 PKDCC HSPB7 SLC38A3 TACC2 KIF5C LGI3 MUC15 ZP1 CCDC57 YTHDF1 THY1 MAX BLVRA PLA2G4E PRKCA C1orf21 MAGEL2 SYTL3 CDIN1 ATP6V0C CARD9 ACY3 HTR1E LHX9 SMYD3

Column: Table5.XLSX-Table5-Unnamed_5
Caption: Click here for additional data file
Genes (423): ZNF423 GRP EDIL3 BEST4 UBXN6 SLC16A1 GRIA4 CACNA2D3 SCAND3 UCK2 ELF2 SMO IKZF1 ZFHX3 RHCG ZC3H3 LGALS4 SCRT1 COPS7A TUBD1 SPRED2 PLBD1 ARMH1 PPP1CB PAPSS2 ALPK2 SF3B1 DDAH1 ANKRD12 AHNAK RGL2 CDH8 FNDC3B KIF5B ZMYND11 SERPINB13 PTPRE DAXX CCL1 USP32 NFXL1 POU2AF2 TEKT2 ESR2 AOAH ARID3B AGFG1 PDE6A PSD3 PRRC2A TMEM170B CSMD3 SYTL3 TRIO CZIB SLC45A4 TEKTIP1 PTPN14 NF1 DHX33 PRKG1 RHOT1 SLC4A7 PRDM15 PCNT PDE8A RGMA CDC14B AKT3 CUX1 NDUFS4 PITX1 TAF4 DKK2 CFAP300 SDK1 SHF SPMIP7 FGF1 FOXK2 BAG6 RBMS3 SERPINB9 GPD2 UBL3 MCF2L VARS1 TENT5A PHF1 TMPRSS11B TPCN1 GABBR1 VEZF1 HAL SLC12A7 KLHDC9 IL26 ASIC4 CDC20B FREM1 KCNB2 SSH1 MBOAT2 TTC31 SFXN5 GPS2 ALAD TACC1 TAX1BP1 TIAM1 RASA3 OC90 PRDM16 EEA1 HOXD13 NQO1 RBM43 ATP8B4 SST IDE HDAC4 ABCA1 ECE1 TRPV6 NLRP3 TMEM218 PITX2 NKX6-1 GON7 RIPK2 SNX13 ATF6B RAB6B SLC2A4 ZNF236 RHBDF1 TRPM8 CAMTA1 ARHGEF28 ERICH6B TRIM27 ARAP1 CHD1L ARL10 NACAD KATNIP RGMB SEL1L IQSEC1 TMEM88 RHEBL1 SLC25A28 MCU TMC1 DTNBP1 ACAD8 BLCAP EPYC SGK1 RECQL5 ELAVL3 STK39 NCOR2 SH3GLB1 ATP8A2 SDCCAG8 NDFIP2 PDIK1L CELSR3 NDUFA11 FOXK1 STRN3 OTUB2 NME7 RORA CYTH3 KDM4C ANK1 EXOC8 PRKAR2B POU2F1 KMT5B PRKCD SGSM1 ZFAND3 BLTP3A PPA1 EPHX1 FZD3 ZC3H13 RFX6 NRG3 ARID1B FLI1 CRYGD SERTM1 ZNF251 DNAH17 ARID2 KAT6B MSX1 DSCAM INTS11 PMFBP1 CCN4 GFM1 LSMEM1 SLC16A8 CNOT2 BACE1 NTPCR PFKFB3 NRN1 RGS5 TOR4A CEACAM5 GABRA1 ITGBL1 NPAS3 PBX2 FUT8 WDFY1 TRPM7 KBTBD11 SPTBN4 STK31 SBSPON TUT4 MAML1 HJV HMGCL AEBP1 SP4 ADAD2 TOX3 EEF1D ZCCHC14 ECHDC3 VWCE SAMD11 IRAG2 YBX2 USP16 CCDC91 AGAP1 ARB2A APBB2 HYCC1 EMP1 CTSA WNT7A DNAAF5 TLE3 GPR26 ZNF710 VSNL1 FKRP RARG MED21 EEFSEC PRSS22 CPXM2 DBNDD2 NALCN CTNND2 SNAI1 CNTN5 MXD3 TREM2 WWOX AHR RHOBTB1 GINS4 KIF14 METRNL MIDEAS DIP2C ABTB3 GPD1L THYN1 NAV3 CHCHD1 VPS54 UBR7 ALX1 FMO1 CALHM1 KCNQ5 CTC1 PROP1 PEX10 PCNX1 DNAJB8 FAM24B LAMA4 TBX5 SLC1A4 TEN1 CDC50B TMOD2 ZNF300 CCBE1 PRKAG2 SHANK1 PPP2R2A SLC25A20 STRAP ANKRD6 GNRHR MSLN SCGB1D1 TMEM37 ELF1 BTBD17 MATN2 PTPRS DPYSL2 AURKAIP1 UNC50 ANXA4 SOX5 CBFA2T3 CRTAC1 COL11A2 CCND1 FBN1 SEMA5A LARP1 TRIM39 TRIM7 NELFA IHO1 PCDHB5 MAD1L1 TECTA TUSC3 ELMO1 RGS22 TOLLIP GRXCR2 LOXL1 VARS2 BLM SLC6A5 PLCB3 PRR5L ACSM4 POU3F3 NOD1 C10orf105 PHACTR3 TRANK1 CCPG1 TMEM208 SH3BGR TBCEL SLC29A3 MED13L ZNF414 ABAT ZNF655 OR5K4 PAIP2B ADGRA1 NDRG4 TSPAN4 MNAT1 TAC1 MPG C6orf120 JDP2 RPTOR TTLL5 BNC1 MSI2 GRSF1 ARHGEF10 LPAR1 RPS6KA2 PCLO LSM6 RIMS2 EHD3 GRIA1 NAA20 PIGY ATXN10 LEF1 PTPRN2 TRAPPC9 COL23A1 RNF24 JAKMIP3 KDM5B GULP1 BRD9 MIDN ZEB2 HYAL2 CCDC152 CHST3 ITGAV PLA2G4E PRDM13 TRPM1 NECAB2 P3H1 CANT1 VTI1A TP73 ST8SIA5 PKP2 WDSUB1 FNIP2 ESPN ANGPTL5 SPI1 KCNK7 VCL SCRIB SOS1 AIM2 EXOC6B

Column: Table3.XLSX-Table3-Unnamed_5; Table3.XLSX-Table3-Unnamed_17
Caption: Click here for additional data file
Genes (28): PARD6A MAN2A2 DRC8 SLC6A5 BLM KRT13 DMRT2 MYH14 CBX6 LRRC8B LOXL1 MSLN DDAH1 PTH2R ETNK2 CFAP300 MPPED1 SH3BP5 ELOVL3 MSX1 HHAT ARB2A LONRF1 EPHX1 CIART GPR150 PRKAR2B TCP11
